Paper: PMC11701299
Source: Rummagene, which extracts columns of genes from supplementary tables. Genes are given as human symbols even where the study used another organism, and not in the table's order.

Column: EXCLI-23-1375-s-001.pdf-3-Unnamed_0
Genes (14): C1RL TM6SF1 CEP162 ST8SIA4 JCHAIN DNAH1 SAMSN1 TENT5C CCDC191 MTMR11 PRRT2 PIM2 C1R HID1

Column: EXCLI-23-1375-s-001.pdf-3-Unnamed_2
Genes (16): SPP1 YPEL1 NAMPT KLHL3 SLC26A2 IFT57 VAV1 APOBEC3G SP140 ARHGAP25 RCSD1 POGLUT1 BIN2 CEP120 SRGN LRIG1

Column: EXCLI-23-1375-s-001.pdf-3-Unnamed_4
Genes (20): DOP1A ZBED5 MAP3K7CL BTN3A1 BTG2 SP140L NCKAP1L MTX3 AGER NKTR MCL1 CEP85L BCL6 CD46 HEXD TAS2R14 TRIM59 ZNF709 PRKX ZNF700

Column: EXCLI-23-1375-s-001.pdf-3-Unnamed_6
Genes (21): APBB1IP MOSMO VMO1 CDC40 SDCCAG8 PRDM1 SWT1 ZFP62 SASH3 CMTM6 BCAT1 NPFF THOC1 ZNF169 ITSN2 CFAP36 LIMS1 ZNF594 EDRF1 MSS51 KHDRBS3

Column: EXCLI-23-1375-s-001.pdf-3-Unnamed_8
Genes (20): WDR35 LCAT TRDMT1 AFAP1L2 OGT GPATCH2 NRCAM DDHD1 ZFP14 SNAI3 SETD2 NR2C2 CEP95 SAXO6 IL2RB IFT80 NBPF15 TGFB2 PCDHB7 CDK3

Column: EXCLI-23-1375-s-001.pdf-3-Unnamed_11
Genes (18): TSGA10 UBA5 GOLGB1 PRX AKIRIN2 ABI2 STAM2 SPPL2B C8orf48 PHF11 ANKRD12 PVRIG ZNF596 CDKN1B MTRF1 TET3 NIPSNAP3A AP4B1

Column: EXCLI-23-1375-s-001.pdf-3-Unnamed_13
Genes (22): ZNF670 PPIL3 LEKR1 IL1RAP WDR90 KRABD5 SETD5 P2RY13 CDH11 HECA ATP8B1 CD6 ADAT2 FMNL2 CARD9 ALPK1 ZNF84 PAXBP1 ALX3 RAC2 CDRT4 NR1D2

Column: EXCLI-23-1375-s-001.pdf-3-Unnamed_15
Genes (17): DCHS1 PHC3 TAF1 DNAAF9 MEF2C MTR LMLN PMS1 CRYBG3 TNRC6C KCNJ14 ESR1 TRAM1L1 CIMAP1B AKAP7 RPIA ZNF251

Column: EXCLI-23-1375-s-001.pdf-3-Unnamed_17
Genes (21): STX2 ITGA4 HMGB1 RANBP6 AKAP8 FCGR1A CCDC93 ADM2 PDGFA CNOT6 CD247 ZC3H11A PDE7A CD79B NAA16 AKAP11 BEND5 MED7 FRA10AC1 LIG4 ANKRD34A

Column: EXCLI-23-1375-s-001.pdf-4-DERL3
Genes (19): MARCHF1 EAF2 TTLL3 CD38 C3 PTPRC GAB3 MEF2B TRIM52 CD79A NSUN6 CLSTN3 PLCB1 MEI1 SEMA4D CCDC112 PCDHB14 CFAP44 PNISR

Column: EXCLI-23-1375-s-001.pdf-4-LOC375190
Genes (21): LAT2 MAPK8IP3 CD72 ZNF518A PNRC1 GBP5 GNRH1 KPNA5 DYNLT2 NXPE3 INPP5D STAT4 CFB MDM4 NFE2L3 PTPN7 RASGRP1 PLEKHO1 IRAK1BP1 P2RY8 CYTIP

Column: EXCLI-23-1375-s-001.pdf-4-CLK4
Genes (20): AGAP4 GORAB MYO1F ATAD2B CMTM8 BTK HECTD2 ERRFI1 IL10RA AK9 EPN2 XRCC4 STAC3 CD69 GPR162 ZNF33A HCLS1 IKZF1 NMI ARID4B

Column: EXCLI-23-1375-s-001.pdf-4-ANKRD10
Genes (20): MRNIP ZNF627 ATOSA CEP70 KCTD6 MSL3 WDR27 TRAF3IP3 APOBEC3D ICA1 TIA1 AGAP2 ZMYND11 MSR1 ATG12 RC3H1 MITD1 SH3YL1 BCLAF3 UFM1

Column: EXCLI-23-1375-s-001.pdf-4-CSNK1G3
Genes (22): RWDD2A ZNF25 SH3BGRL2 ADCY7 NLRC5 SOCS5 OGA UBXN4 APOBEC3F IRF1 TSPOAP1 CD86 MGAT4A DOT1L P2RY11 NEIL1 TAS2R20 ARHGEF26 SVIL NFIA THBS1 SF3B1

Column: EXCLI-23-1375-s-001.pdf-4-FPR1
Genes (21): RNF166 NCOA7 ZNF708 ARHGEF3 GIMAP4 ODAD4 RBM43 ATP11C PTAR1 ZNF512 MLKL ZDHHC17 ACVR2A TSPAN15 ZNF101 AMIGO3 TP53INP1 XRN1 ZMYND15 MAP4K1 PLA2G6

Column: EXCLI-23-1375-s-001.pdf-4-NCF1B
Genes (21): TRMT13 TMED7 HCK NME5 CNTRL KCTD12 GKAP1 PPP1R2 CD28 ARGLU1 NEK11 DDX50 MSL2 PIBF1 DLG3 TRAFD1 LAIR1 CGAS CNOT8 RBMS3 SELL

Column: EXCLI-23-1375-s-001.pdf-4-SLFN13
Genes (24): PDE4B SHANK3 CWC22 COL18A1 STN1 RHPN1 ZNF230 RICTOR MGAT3 GIN1 PUM2 CDC42SE2 SLC25A27 KIF21B CCDC88A PCNP TNFRSF1B ERO1B HAVCR2 RGPD6 MPP3 BLTP1 NPHP3 N4BP2L1

Column: EXCLI-23-1375-s-001.pdf-4-FCGR1C
Genes (24): RBL2 STEAP3 CASP8 ETV7 CNTD1 DYNC2LI1 ETAA1 FAM135A NPHP1 KRCC1 CALCOCO2 REC8 RASAL3 SRSF2 HACE1 CSF1R TNRC6A CLINT1 ZFP37 KHDC4 AKNA QRICH2 ABAT TOP3B

Column: EXCLI-23-1375-s-001.pdf-4-BCKDHB
Genes (23): MAU2 ZNF70 GLIPR1 AOAH INPP4A ATR STX10 TSPYL4 MCOLN2 ITGAL INSIG2 CCSER2 EBI3 PSTPIP2 HSBP1 YPEL5 CBX7 MYSM1 IFT20 VEGFA AZI2 HMGN3 LYPLAL1

Column: EXCLI-23-1375-s-001.pdf-4-QKI
Genes (23): EML5 ATP11B ZNF395 IKZF4 CSF3R GSAP ADGRG6 GABPA CRYGS BIRC3 CCDC82 DENND4A CCDC157 DOCK4 CEP44 HLA-DQA2 ARRB2 POLI CBR4 PTPRCAP LYN ARL4C CRAMP1

Column: EXCLI-23-1375-s-001.pdf-5-RASGRP2
Genes (22): THAP2 MZF1 NUTM2A CD180 DDX17 TNFAIP8 DMPK DENND3 GPR65 CD47 GIMAP7 LCA5 TBX19 APBB3 DRC3 GOLGA6L10 MANEA NUTM2D TNFRSF6B MLLT6 SENP7 NFKBID

Column: EXCLI-23-1375-s-001.pdf-5-CXCL13
Genes (23): GOLGA6L9 CYP27B1 FLI1 TNFSF13B RPGR PHYKPL TAGAP CPT1B IL2RA TBC1D8 LILRB1 FGD2 YJU2B CSF2RB CCN2 DOK3 TMC8 AMPD3 DOCK2 ANKZF1 GCA ZBTB40 CYTH4

Column: EXCLI-23-1375-s-001.pdf-5-TNFRSF19
Genes (23): FHIP2A GPR18 STK11IP CHRNB1 AASS SEC31B PHIP POC5 HLA-DOB PAQR6 OFD1 ZNF443 SMAP1 CLK1 ITGA2 MRI1 TANK CRBN COL12A1 TUBD1 L3MBTL1 PRKAB2 PPWD1

Column: EXCLI-23-1375-s-001.pdf-5-CCR2
Genes (21): ZNF343 RAB33B INO80D SLAMF6 EMB TBC1D3B CMTM1 OGFRL1 SLC2A5 DGKD ARHGAP30 ZBED8 CFAP69 RETREG1 PIK3AP1 GULP1 CRLF3 NISCH SLC25A34 PTPN6 GIMAP6

Column: EXCLI-23-1375-s-001.pdf-5-ITGA10
Genes (20): DENND1B NFYB NUDT13 IL6 TNFAIP2 SLC22A4 SYNE1 ZAP70 RBMS1 CHML ALOX5 CEP170 ASIC3 WDFY4 DND1 FERRY3 SAPCD1 EFNA5 AGAP6 TICAM2

Column: EXCLI-23-1375-s-001.pdf-5-HESX1
Genes (24): COL16A1 GSDMB SERP1 CDK19 TPR RAB5A CLIP4 WSB1 PM20D2 CCDC66 APOL4 TRANK1 CHURC1 AMT GCC2 MBNL1 PRPF38B SUGCT EFCAB7 HDAC7 MIER1 NCF4 ANKRD36 RUFY2

Column: EXCLI-23-1375-s-001.pdf-5-IKZF5
Genes (22): GADD45B IBTK SLCO2B1 CD14 CCDC14 ELF2 BRD10 KCNMB3 FEM1C CEP192 CALML4 GIMAP8 ATAT1 MRC2 ZNF799 C9orf72 SPOPL SNX22 SRSF5 ZNF780B PARVG CD2AP

Column: EXCLI-23-1375-s-001.pdf-5-MAT2B
Genes (22): POLG2 ALMS1 ARL6IP6 CHD2 RBM33 CLU MYO15B SCAMP1 ANKMY1 TET2 LRRC27 CDC23 CASP7 NCOA1 ARHGAP33 EZH1 IL15RA HP1BP3 AIF1 BMERB1 FGD6 TCERG1

Column: EXCLI-23-1375-s-001.pdf-5-DMTF1
Genes (21): COX20 ANKHD1 DZANK1 USP34 XPC ELL2 DRAM1 GCH1 PIAS3 ABI1 ETV6 KLF13 RAB11FIP2 PARP11 PRR5L ZNF674 ARL13B ANKRD13A TUT4 SIGLEC10 DTX3L

Column: EXCLI-23-1375-s-001.pdf-5-KSR1
Genes (22): FAM156A ZBTB46 DOCK8 SFXN5 UBE2J1 NCBP2 MAP3K14 SORCS1 LAPTM5 CNST UPF2 TASOR2 ITGAM USF1 C1QC CAV2 MAPK11 QRSL1 KLRG1 ARHGDIB ERICH1 TADA1

Column: EXCLI-23-1375-s-001.pdf-5-ZNF235
Genes (23): RELB C12orf75 DNAAF11 SKIL TTC32 FAM13B KAT6B MBOAT1 CCDC102A LRRK2 NRF1 YIPF5 FKBP5 KDM7A ZGLP1 REV1 ING5 ELAPOR2 FSAF1 ZNF37A RBBP6 ATG16L2 ZNF75D

Column: EXCLI-23-1375-s-001.pdf-6-CHRD
Genes (23): CCNL1 CAPRIN2 ING4 IGIP SOD2 PCDHB10 PTK2B ARHGEF6 PLEK RFXAP SCHIP1 ZNF44 NLGN2 TTC39C IRF8 CACNB1 ZNF248 C3orf62 RHOH TRPV1 ADORA2A PTGER4 LIPT1

Column: EXCLI-23-1375-s-001.pdf-6-IP6K2
Genes (20): AFTPH GABBR1 TUBGCP6 KIAA0753 C20orf96 PCNX2 RHOU DFFB TMEM67 EVI2B PCDHB6 CERKL WDR5B LIF SNX20 EFHC1 CARF HAPLN3 GRAP2 ZNF292

Column: EXCLI-23-1375-s-001.pdf-6-FRY
Genes (23): FYB1 SLC11A1 FDCSP ZNF177 N4BP2L2 LENG8 NFKBIZ MNDA SMC5 SIGLEC14 IDI2 ZFC3H1 CYBB ZRANB2 PCED1B BTAF1 RNASET2 TENT2 PCDHB2 ZNF333 CLEC7A XBP1 BCAS4

Column: EXCLI-23-1375-s-001.pdf-6-MS4A6A
Genes (21): CD53 AGGF1 ARHGAP9 ACAD11 GPR132 FCGR3A CCDC122 SCARF1 ZNF652 NEGR1 HK3 TXNDC15 TTC21A SENP6 CCDC186 SMAD5 LY6G5B GOPC SEMA6C ACAP1 IFT81

Column: EXCLI-23-1375-s-001.pdf-6-MCM9
Genes (21): WTAP PHOSPHO2 TXNIP APOL3 SPRN CSAD IQCB1 PLEKHF2 CCDC121 MATR3 DZIP1L CCDC91 IQSEC1 DNHD1 ANKS3 PGGT1B CCP110 HNRNPH1 SGMS1 XPA CORO1A

Column: EXCLI-23-1375-s-001.pdf-6-FZD5
Genes (22): CCDC69 SLF2 PRKAR2B NDFIP1 RNF44 PRKCI ZBTB26 ALCAM DGCR8 ZFAND4 PLCG2 PWWP2A RGPD1 C17orf100 GIMAP5 C2orf68 RCAN1 YTHDC2 ZNF763 RUNX1 WAS PALD1

Column: EXCLI-23-1375-s-001.pdf-6-UBLCP1
Genes (20): HECTD4 MAP3K7 EEF1AKMT2 GIMAP1 UBE2B ZNF638 UFL1 SLC4A5 PCM1 TTC7A ETF1 CDKL3 C4A RBCK1 BCL3 CCDC50 ATXN7 SERTAD2 SPAST VHL

Column: EXCLI-23-1375-s-001.pdf-6-MYLK
Genes (23): LAMB1 PLCB2 C5orf15 COA5 GON4L CLEC2D MBD4 JAK2 TRERF1 CEP135 CALHM6 PURA SLTM TRPS1 WBP4 ZNF20 COG3 GPR34 MBTD1 EPC1 ZNF300 NCF1 IZUMO4

Column: EXCLI-23-1375-s-001.pdf-6-CALCOCO1
Genes (22): TASOR OGFOD2 VEZT SMG1 WDR11 KIFAP3 FAM32A CCDC174 LUC7L3 CD37 CSTF2T GPR183 ARHGAP27 SLC25A36 PUS10 ADD3 DPY19L2 ERAP1 DHFR2 DPYSL3 PRICKLE4 LMO4

Column: EXCLI-23-1375-s-001.pdf-6-FEZ2
Genes (21): BAZ2B CD300A SMAD7 PPP3CB HMGN4 TFPI NAPEPLD APPL2 LMBRD1 KCNAB1 VPS13A C16orf46 FANCF BBX FAP FAM117B TRMT11 DDX5 SMIM8 ZBTB11 ZNF506

Column: EXCLI-23-1375-s-001.pdf-6-VGLL4
Genes (5): PBX3 APOBEC3H AP3S1 JMJD1C MARCHF8

Column: EXCLI-23-1375-s-001.pdf-11-FER1L4
Genes (35): TTC39B SH3BGRL2 CST7 NFIL3 IFNGR1 CSF1 RORA ICOS TLR7 SNX14 CCR4 TGM2 BMP2 ITIH5 TNFRSF1B IL3RA ITGAE NRP1 NFKBIZ NDRG1 GLIPR2 PHTF2 SPRY4 SPP1 HOPX CDC42SE2 RGS16 ITGAV ADAM19 FLT3LG ABCB1 LIF IL2RB GPR83 GADD45B

Column: EXCLI-23-1375-s-001.pdf-11-Unnamed_1
Genes (35): LTB DNTT CCL7 TNFRSF1B STAT1 IFNAR1 CSF1 IL12RB1 IFNGR1 IL1R1 CD14 EBI3 CSF2RA SOCS3 IL1B CRLF2 IL10RB IL3RA IL17RB IL9R PIM1 IL6 CSF3R STAT3 CCR1 ACVRL1 IL4R ITGB3 TNF IL1R2 PLA2G2A STAM2 PIK3R5 GRB2 IL13RA1

Column: EXCLI-23-1375-s-001.pdf-11-Unnamed_2
Genes (35): LCP2 CCRL2 CSF3R BDKRB1 IL10 TIMP1 IL1R1 IFITM1 CLEC5A ABCA1 MXD1 GABBR1 IFNAR1 GNA15 CHST2 EDN1 PDPN MEP1A CSF1 ITGB3 HPN MSR1 FPR1 C5AR1 IL4R PDE4B TNFAIP6 INHBA C3AR1 MEFV ADM CMKLR1 MARCO LYN TNFSF15

Column: EXCLI-23-1375-s-001.pdf-12-LTB
Genes (38): NCOA3 AGER IL2RA SOCS1 TRAF1 CD86 CXCL10 AHR CCND2 CD48 XBP1 TNFSF11 TNFRSF18 COCH TNFRSF8 TNFRSF9 CD79B IKZF2 IRF8 PLAGL1 CASP3 IL10RA DHRS3 GPR65 IKZF4 IL18R1 BATF3 LRIG1 SELL HYCC2 SCN9A TNFRSF4 PTGER2 RHOH FGL2 MAP3K8 TNFSF10 GBP4

Column: EXCLI-23-1375-s-001.pdf-12-IL2RG
Genes (20): OSMR CD38 CSF2RB SOCS1 ITGA4 CXCL9 CXCL11 PDGFC MAP3K8 CXCL13 IL18R1 IRF1 CXCL10 IL7 PTPN2 TLR2 IL15RA IL2RA FAS LEPR

Column: EXCLI-23-1375-s-001.pdf-12-AXL
Genes (41): TNFRSF1B PIK3R5 CXCL9 IRF1 EBI3 CCL5 NLRP3 GCH1 LDLR TNFRSF9 ACVR2A CD70 CYBB OSM VIP STAB1 CALCRL TLR1 IL1B LIF ATP2B1 ICOSLG CCL7 PTGIR NFKBIA CXCL10 SERPINE1 IL12B IL6 GP1BA SLC31A2 F3 IL10RA NDP RGS16 CXCR6 ICAM4 CCR7 CD14 LCK IL2RB

Column: EXCLI-23-1375-s-001.pdf-13-CCL2
Genes (34): IL15 NOD2 GPR183 SLC1A2 TNFSF10 IRAK2 SELL AHR NMI CD48 PTGER2 LPAR1 LTA KCNA3 SLAMF1 OSMR CD69 IL18RAP BTG2 RASGRP1 GPR132 IL7R CD40 NMUR1 SEMA4D IL18R1 SCARF1 IL18 IL15RA TLR2 PTPRE LAMP3 CXCL11 PTGER4
